Gene lists read by software from the paper's tables and supplementary files (Rummagene). Names were converted to human gene symbols, whatever the organism studied; row order is not kept.

Genes (233): ABCA1, ABCC11, ABCG1, ACKR2, ADAM10, ADAM17, ADAM9, ADGRB1, AGER, ALDH2, ALOX12, ALOX15, ALOX15B, ALOX5, ANG, ANO3, ANO4, ANO5, ANO6, ANO7, ANO9, ANXA1, ANXA2, APOE, ARG1, ARG2, ARHGEF33, ARNT, ATP11A, ATP11B, ATP11C, ATP2A1, ATP2A2, ATP2A3, ATP8A1, ATP8A2, AXL, BCAR1, BSG, C1QA, C1QB, C1QC, C3, CALR, CAMK2A, CAMK2B, CAMK2D, CAMK2G, CASP1, CASP3, CASP7, CD14, CD24, CD274, CD300LF, CD36, CD47, CD5L, CDC50A, CEBPB, CH25H, CLU, CPT1A, CPT1B, CPT1C, CREB1, CRK, CRKL, CX3CL1, CX3CR1, DNMT3A, DOCK1, DUSP16, DUSP2, DUSP4, DUSP5, DUSP7, DUSP8, DYNLT1, EDIL3, EGLN3, ELANE, ELMO1, EPO, EPOR, FGL2, FN1, FPR2, FPR3, GABARAP, GAPDH, GAS6, GATA2, GPR101, GPR132, GPR18, GULP1, HAVCR1, HAVCR2, HIF1A, HMGB1, ID3, IFNB1, IGF2R, IL10, IL1B, IL1RN, IL33, IL6, IL6R, IRF3, ITGAV, ITGB3, ITGB5, JAK2, KNG1, LGALS3, LGR6, LIPA, LRP1, MAP2K1, MAP2K2, MAPK1, MAPK11, MAPK12, MAPK13, MAPK14, MAPK3, MAPKAPK2, MBL2, MEGF10, MEGF11, MERTK, MFGE8, MPO, MSR1, MTOR, NCF1, NFATC1, NFATC2, NFATC3, NFATC4, NFE2L2, NLRP3, NR1H2, NR1H3, NRF1, NRP2, NTN1, ODC1, P2RY12, P2RY2, P2RY6, PANX1, PBX1, PECAM1, PHACTR1, PLA2G15, PLA2G6, PLAUR, PLCG1, PLG, PLGRKT, PPARD, PPARG, PROS1, PTGER2, PTGER4, PTGS2, PTK2, PTPN11, PTPN6, QPCTL, RAB14, RAB17, RAB5A, RAB5B, RAB5C, RAB7A, RAB7B, RAC1, RHOA, RXRA, S1PR1, S1PR5, SCARB1, SCARF1, SERPINA1, SFTPD, SGK1, SIAH2, SIGLEC10, SIRPA, SIRPB1, SIRPG, SIRT1, SIRT6, SLC16A1, SLC2A1, SLC66A1, SPHK1, SPHK2, STAB1, STAB2, TGFB1, TGFB3, TGFBRAP1, TGM2, THBS1, TIMD4, TLR3, TLR9, TNFSF13B, TREM2, TYRO3, UBE2D3, UCP2, UQCRFS1, VPS11, VPS16, VPS18, VPS33A, VPS39, VPS41, VPS8, VTN, WDFY3, XKR4, XKR6, XKR7, XKR8, XKR9, XRCC4
Column: DataSheet1.csv--SYMBOL

Paper: PMC11532026
